Paper: PMC8523849 (part 5 of 6)
Source: Rummagene, which extracts columns of genes from supplementary tables. Genes are given as human symbols even where the study used another organism, and not in the table's order.

Column: Table_1.XLSX-1-3-Unnamed_7; Table_1.XLSX-1-3-Unnamed_14
Caption: out. The sample and remaining cell number in each cancer type is listed in **Supplementary Table 1**  Click here for additional data file
Genes (1608): EPHA4 SH3BP5 TM4SF18 GEM PLLP FAM3D KCNMB4 TYMP LIPA HLA-F GPR183 NLRP3 AP1M2 THY1 NELL1 GPR42 CAV1 SLC43A3 PCSK5 QSOX1 SAMSN1 CNTN1 DHH CERCAM TGFBR2 GARRE1 DDR2 WIPF1 SLC43A2 CAMK2N1 TMSB4X FAM20C GREM1 PCDH10 EHF MAOB NFKBIA TCF4 CCRL2 LPAR6 SVOPL WARS1 INSR GRN APOA1 INPP5D CD37 TSC22D3 SNAI2 TSPAN3 MRGPRF MEOX1 LDLR IL32 MPIG6B LIMS2 TNFAIP6 HSPB2 SELE TMEM45A EGFLAM CD93 USP51 MGST2 ERRFI1 SSC5D EMP2 GPX1 IL2RG KRT8 FCGR3A PBX1 GALNT18 IGSF6 WDFY2 PLXDC2 MZB1 FLNA IL13 DEPP1 PLEKHH2 SLC15A3 PLVAP AEBP1 SMIM3 FOSB HAPLN3 CD2 CD79A CRB3 MECOM CD27 FGL2 TBCD ERG SSH1 MPEG1 FCGR2A TMEM54 MMRN2 A2M KCNIP1 OTUD1 TAGLN CD68 DRAM1 RDX CLMP VEGFC FBXO43 CPVL JSRP1 PECAM1 GRIK2 CCN5 SLC14A1 PLP1 TMEM204 SASH1 S100A11 ESAM AOPEP NPC2 CLDN3 HLA-DRB1 PXDN ST6GALNAC6 C1orf21 H1-1 RERG MNDA TTYH1 GPNMB SCGB3A1 RUNX1T1 IDS PTPRM ADAMTS2 KL TJP1 CNKSR3 NTHL1 FLRT3 AFAP1L1 ADCYAP1 PTCH1 AIF1 LGALS3 ALCAM C1S CPED1 CTSZ FRZB STAB1 GLT8D2 PCOLCE IQCN MGAT4C MAFB RAC1 TMC5 SMTN LCP1 ROBO4 HSPB6 CLDN4 HBEGF KLF9 STC1 SLC25A19 CD4 CYP3A5 CYRIB GOLM1 COL1A2 THBD PGF SERPINF1 C1R TNFRSF13B HEG1 CENPE ALOX5AP CDH5 RAB30 IFI27 CNRIP1 CTHRC1 HSPA12B NFATC1 SOX10 MEDAG CD14 CXCL16 GADD45B TFF3 ZMAT3 BIRC3 SCRG1 ARHGEF6 LRRC4C NCF2 COXFA4L3 B3GNT3 PKIG BAALC C1QA NES STMN1 HHEX FKBP10 PREX2 RASA4 UNC5B FAP CDX1 SNX10 MARCKS BCHE TUBA1A CAVIN3 IGF2 CYSTM1 ATP2B1 BMP4 ITGB4 MEF2C HSD11B1 LHFPL6 LSAMP NUAK1 SMIM14 CORO1A IFI16 USH1C IL4I1 ARRB2 S100P AKR1B1 TPM4 IRF2BPL GJA1 MAB21L2 VWA1 PIK3R3 CCL11 MMP9 EBF1 SPARC DOCK9 CCL3 RASGEF1C RND1 ATP1A2 TINAGL1 GPRC5B WSCD2 PNRC1 ERBB3 GK IL3RA MPZL2 LGALS3BP SCN9A CD163 IL11RA XKR4 AP1S2 PILRA RCN3 PHLDB1 KIT HSPB3 LAMB1 EFEMP2 GMFG RILPL2 ABHD11 NID1 CCN2 NEDD9 LLGL2 RFLNB BICC1 NR2F1 RBMS1 POLR1F SLITRK5 CD151 ACTG1 SCPEP1 FEZ1 LMNA EBP NFIA FAM167B MFAP2 SOX9 SFRP4 PLAU PERP CD300A CD19 GGH GNG7 TIMP4 C1QC PPP2R5C APP BCL2A1 RBPMS LSR EVL PALMD JUP UBE2S NKAIN3 GM2A BGN SIGLEC6 SHISA9 ANGPTL2 COL15A1 ALDOA FOXD3 PLCB1 USP44 LRRTM4 MYCT1 PFKFB3 MEI1 SH3BGR ARL4A SLN SH3YL1 PLD3 CCL4L2 GRIA1 FAM110D TM4SF1 GUCY1B1 ARRDC3 LGI1 CD320 ACSL4 EPB41L3 FSTL1 SLC67A1 PDPN FGF2 CDH17 PCDH12 ADD3 RASGRP2 LAMA2 RUNX1 RASL12 HCFC1R1 HSPA12A LOX TIPE1 CYRIA BCL6B LGALS4 TAL1 KDR SMIM5 PLXNA2 ELF1 LRRN4CL NR4A3 INMT DYSF SLCO2A1 NAPRT ABI3BP CCL20 LTBP2 CFH REL PDLIM7 FTL CADM1 CDH2 HTRA1 BCAN PPP1R10 LCP2 OTOGL LGMN HGF CALD1 SHANK3 MGST1 FLRT1 YPEL5 FOXF1 GCSAML NTRK1 INTS6 ASAH1 TST PTGDS ISG20 CCDC80 HCLS1 ST8SIA6 NTN4 CTSL SH2D3C S1PR1 ST14 CD7 TNFRSF10D FOXC1 TFPI LY6E MS4A7 MAFF RORA KCNS3 HLA-DMA ATP1B3 BANK1 EML4 ZBTB20 CDH11 CD3G PTGES MYO16 IGFBP3 CYYR1 RGS3 ANGPT1 HDC FRY ACKR3 CALCRL PDLIM4 GLIPR2 SLC25A44 ID3 CMA1 HTRA3 PTPRC CPA3 DUSP6 ZFYVE16 PLEKHO2 FAM181B TNFSF13B LAMC1 TPST1 FFAR3 FBLN5 LIFR IGFBP7 CDC42SE2 OCLN LY96 CCNB1 TMEM88 ITGA9 PRDM1 ADCY4 MAPKAP1 PIM1 CDH19 WDR86 ENAH MIDN IGSF11 GPX3 CD86 SMIM22 SNRK CFAP20 TENM2 RIPK2 VASN GBP1 CDH13 TMEM178A CLEC7A TRIL DUSP5 BCAT1 MCF2L BASP1 MRTFB ABCA1 EMILIN1 CLU TNS1 SGCA ADM5 PPP2R2B PRNP SPINK1 LYN NEGR1 COTL1 EPHX1 APCDD1 C1orf162 FPR3 LILRB2 FAM53C PDE1A RPS29 VWA5A CYB5D2 SLC25A5 CLEC4A GRIK3 DBN1 AK1 TNFRSF13C CNTN2 C2 ZNF331 NRIP2 CD74 ZNF536 SORBS2 DSTN FRMD6 COL4A2 ZFP36L1 PDCD4 PCDH18 DSG2 NOTCH4 CDK15 COL13A1 LY9 EPB41L2 RGS9 FILIP1L STAT1 KCNMA1 MATN2 NOVA1 ANXA4 SGK1 COL1A1 NFIC ADA2 CD248 TPM1 C1QTNF2 LCK EGR1 MRC1 ART3 SYNE2 GPIHBP1 GIMAP8 BST2 CYP1B1 THBS1 RAC2 PPT1 MS4A1 PRXL2A PROS1 RHOJ PAPPA FCN3 FMNL1 ZFP36 CADM4 SH3PXD2A NINJ1 ACSM5 GAP43 MCAM CMTM5 CSF1R EIF4A3 RASIP1 L1CAM EVA1B PRSS23 TMEM119 RNASET2 ITIH5 PMP22 CCL4 LGALS1 SLC2A3 F10 GPR84 PPP1R12B PRKAR2B IER2 SERPINB9 SPI1 CSTA SCARA5 ARMCX1 FILIP1 STAP2 APOE SHE OLFML3 PLXND1 SOD2 AOC3 UTRN SERPINA5 LDHA ARL15 MFAP4 BDKRB1 SCARA3 GAS7 NEIL1 IL1R1 ACP5 CEBPD OGFRL1 CAVIN1 CAPS TSPAN1 MYH9 S100A9 PHLDA1 ELN BHLHE40 ETV3 SYNGR2 EXOC3L2 SPOCK2 GUCY1A1 LOXL1 ECM2 C11orf96 TNF VMO1 SOX7 PODXL IL4 IFT172 CAB39L TSPAN18 RCAN1 ADAMTS9 ADM LST1 GNA13 DLL1 SRGN MGLL RAB11FIP1 NLGN4X PCDH9 NPDC1 CMTM3 ELK3 NNMT RARRES2 DLX5 IGFBP4 KRT18 TCEAL7 ALPL ISG15 ABL2 FOXF2 PLPP2 NDFIP2 LRRC8C DUSP4 ASPA ICAM1 CTSB S100B FXYD1 CALU EPCAM SFRP5 CEBPB MIA ARHGDIB PDLIM5 CD38 OAZ2 BTG1 PLXDC1 SLC7A7 VCAM1 HERC1 AGR2 FYN MMP23B DDAH2 DYNLT5 DERL3 ADAMTSL1 PAMR1 SPINT2 PRC1 CLIC4 ECE1 RCAN2 CCL3L3 ITGB1 PDE4DIP SOX2 LUM EGFL7 ATF5 SELENOW ZFAND5 ADGRF5 CSRP2 RPS6KA2 CLEC2D TNFSF10 RBP7 CLDN7 EREG CD34 LOXL2 RELN DOCK6 GRK5 HECW2 ARMH1 SLC16A10 TGFB1I1 PTK2 SYT11 GNG2 TMTC1 GLUL FNDC1 CD24 EPS8L3 KLF5 CDC42EP5 MAMDC2 MSRB3 PTGS2 SLC35F1 TMEM45B EIF1AY HEPN1 ITGAX NFKBIZ FN1 ADGRL4 USHBP1 CEACAM6 BEX3 ANXA2R MUC3A MYL9 GNG11 ENG SVIL FMOD PDE4B ETHE1 SFRP2 EDIL3 CLEC11A FGB STOM VIM LAMB3 ITGB2 RASD1 C2CD4B HLA-DPA1 DSC2 SERINC2 SOCS2 INAFM1 COL28A1 HPR NCF1 DAAM2 KLF4 CCND1 PLAC9 BNIP3L ADAM15 HAND2 CTSD WWTR1 MAST4 TSPAN15 FRMD4A HLA-DRA TPM2 C9orf50 BOC VWF GATA2 COL18A1 NCOR2 PDK4 SLC44A4 CD9 FZD4 INSC EMCN ACTA2 ITGB7 S100A13 MYLK SVEP1 NAMPT NEXN LAD1 HIC1 LRRC32 VXN SEMA4A ITM2B MYEF2 GPM6B CYP7B1 LRRC17 FST FMNL3 RAB44 BTG2 SOCS3 SEMA6D VIL1 FGF7 ARHGAP15 CNTNAP3B ENPP2 FADS3 RND3 FCRL5 PCDH17 PHACTR1 CREBRF EDNRB CD53 SDC4 MFNG TLL1 KYNU S100A8 MS4A6A TFRC CLIC2 RBM47 SRSF7 HPGDS FCER1A CXCL12 TPSAB1 ARC RNF130 PRIMA1 SERPINH1 ECM1 HIF1A ZFP36L2 LAPTM5 RIN2 GFRA2 NFKB2 MSN ANKRD28 MAGI1 TSC22D1 B4GALT1 MUC13 ADAMTS8 GDNF NID2 TMBIM1 THAP2 CD99 CES1 CD79B TBXA2R P3H1 UTS2 FGFR1 HEPACAM MS4A2 LITAF APOLD1 LRATD1 MT2A CD3E FSTL3 OLFML2A SRGAP2C JUN PTMS CD81 CD40 SEMA6B DSP CSGALNACT1 PTPRG NRGN COL5A2 CCDC71L ETS2 SPINT1 CD52 ATP6V1B2 HMGA1 SEMA3B CNN3 ASS1 SLC11A1 MXRA5 GRB14 TYROBP ANK2 CXCR5 ZEB2 EFNB2 APOC1 ATP1B1 DDX24 ADAMTS1 P2RY12 MFGE8 FIBIN ANXA3 DLL4 CEACAM5 STK17A ICAM2 GPC6 RAI14 CYTIP C16orf54 MAL ORAI2 C5AR1 MPZ TPSB2 GIMAP1 RUBCNL MMP19 CRYAB RAMP3 GIMAP6 TUBA1B EPSTI1 TXN SPON1 B4GALNT1 AGTR1 SPINK2 PLEK LEPROTL1 G3BP2 GAS6 LYZ IL1RAPL1 SMPDL3A FAM107A CST7 CSF2RA TMEM233 CX3CL1 PLPP1 ADARB2 HLA-DRB5 GFRA1 IFIT3 ACKR1 COPZ2 SWAP70 SDC2 TPSD1 ADGRB3 PLPP3 FERMT3 SOD3 ZNF385D CRABP2 DIPK2B S100A10 SULF1 CTSS GIMAP4 TMEM255B RAMP2 FLT1 JCHAIN TNFAIP8 TSPAN11 GGT5 SHC4 FYB1 ACE FCRLA MAPK11 EPHA2 FOS CTNND2 HMOX1 SPRY1 CTSH TPPP3 SGIP1 FBLN2 RSPO3 GSTP1 JUNB COL21A1 GPR137B PLOD2 CALHM6 TRIM9 LPP TMEM59L FBN1 KCTD12 ACAP1 PVALB HAS2 MOXD1 HPGD PTPRE GSTM3 IGFBP5 CYTL1 PSAP RAPGEF5 CRIP2 HYCC1 PLIN2 CSRP1 BEX1 OCIAD2 STXBP2 SEMA3F SERPING1 PALM CYGB CYP19A1 PRDM2 MITF TMEM176A GNAI2 FUT3 FBLN1 FNIP2 HEY1 MUC12 INHBB SYNPO2 LTC4S CXCL3 KRT19 DCN CETP MAP3K8 S100A16 CERS1 WTAP FHL2 ACSL6 IFITM3 HMGB2 GNA15 SLC22A17 TTR SERPINB1 ANKRD35 FERMT2 PTPRB EZR QKI TPD52L1 LAPTM4A TUBB2B PHGR1 SGCD MSR1 GJA5 CXCR4 PPP1R1B APOD GPR146 PRAP1 CREM TSPAN8 EPAS1 SOX17 TSPAN14 RBCK1 ARID5A DOC2B EHD4 LAP3 LIMD2 H2AJ AIRE COL8A1 GPR155 SPARCL1 DST PPP1R14A NGFR PLS3 CADPS VSTM4 RHEX APLP2 SELENOM RXRG DLC1 PPIF SSPN LGI4 NRN1 IL1A PDZK1IP1 SNCG NR4A1 MYH14 RAB31 COL3A1 CASP1 SNTG2 FAM177A1 HLA-DQB1 CLEC1A ABCG1 VCAN TNS2 TMEM141 TNFRSF17 TMOD2 PTMA PCDHB2 CSF2RB DPEP1 NFKB1 LHX6 TIMP1 IRF8 PDGFRA CHL1 CCM2L NOVA2 XAF1 LCN6 ANK3 CDH1 PIK3AP1 SPMIP8 OLFM1 PTPRS AK5 DLX1 FAM241A DUSP23 AFAP1L2 COL5A1 HLX GFRA3 CLEC14A ACSBG1 YWHAH OLFML1 S100A1 RAB37 LMCD1 HSPB8 PHLDB2 GPX8 ISLR SFN SRCIN1 TP53I11 GAPDH SEC14L1 IGFBP6 GIMAP7 VPREB3 CCL2 PDLIM3 ADGRA2 CTNNAL1 PLTP SLC12A2 PELO ANXA2 MEIS2 APBB1 RGS19 FGFBP2 EHD2 S100A6 AQP1 ARHGAP29 MRC2 A4GALT GSN HERPUD1 JPT1 CYBRD1 SNN CD302 ARID5B THEMIS2 EID1 BMP1 ATOH8 PRR15L MTUS1 PLAUR CTSF WNT2B DNAJB9 SLC45A3 MAPRE2 LIMCH1 FLRT2 ARHGEF15 ABCC3 NRXN1 ITGA6 TMPRSS4 SEMA3G FABP5 COL6A2 TGFB3 PDZD4 PTPN6 DPT PDGFRB VAMP5 NEFM FPR1 BACE2 PHLDA2 SSBP2 TMEM47 EVI2B SRGAP2B UCHL1 DSE HCST LAMB2 ASPN MFSD1 EPS8 LILRB4 CRISPLD2 SLIT2 SRPX OAF ST6GALNAC2 RNASE6 ATP6V0E2 XBP1 TIMP2 SSR4 KCNK1 SLAMF7 NQO1 TCF21 FTH1 PHACTR2 CD22 LYVE1 LAIR1 IGFBP2 DCLK1 PKP3 CD36 TUBB6 PLAT STARD10 SCN7A TCIM GPRC5A FOSL2 TMSB10 MDK CTSG ADAMTS7 MYOT OSM HLA-DQA1 KCNIP4 VASH1 ANXA1 STK32A ARL4D NCAM2 APC2 KIRREL3 WDR17 CSTB BMX THSD7A PRR16 TIE1 P4HA2 SORBS1 PALLD TTLL7 KRT1 ICAM5 IL6ST BHLHE22 KMO ANTXR1 KANK3 CD83 TPP1 IL33R MMP2 SOX18 RIMS1 KANK2 GFPT2 LIX1L RAB25 TNFAIP2 FCGR2B RALGPS2 GASK1B LMO7 CREG1 LAMA4 OSTF1 SLITRK6 CD69 TNFSF12 MARCKSL1 LIMS1 STAT3 FCGRT GPX2 LRRTM1 MT1E GPR65 RBMS3 ADAMTS4 MALL DMXL2 NTM COL9A3 CAPG RBM38 ADGRE2 ANKRD12 FCGR1A SERPINE2 PLAAT4 ATP6V1F RASSF4 SIGLEC8 PITPNC1 TMEM132B FIGN ID4 COL4A1 TSPAN7 EFEMP1 VAMP8 IL1RN ELL2 SH2B3 TWIST1 THBS2 COL6A3 PGM5 NBL1 PDLIM2 KRTCAP3 LPAR1 SDS PRSS8 WNT6 LGALS9 PTPRZ1 LDB2 ITM2C CLDN5 RBP5 PCDH7 TMEM176B FLI1 CDKN1A PDGFRL SYNPO CHST1 SORCS1 LTBP4 SGCE UGCG TNC RASGRP3 CD3D STK4 PODN PCSK2 ELMO1 NFIB SMIM43 SLC16A3 RAPGEF4 VCL C1orf54 RGS16 COX7A1 JAM2 CTSK LGALS2 PPIC FXYD3 PROCR CD44 ZNF503 FCER1G TNFRSF12A PDE1C CH25H SELP GDF15 GBP4 FKBP11 SUSD4 PRSS3 CHADL PRCP PTK7 CAVIN2 BLK RRAD PLEKHB1 S1PR2 FKBP1A NR4A2 HSPB1 RASGEF1B MIF RHOH ARID4B COL6A1 CCN1 HLA-DMB AHR CPXM1 MGP GSTM5 RAB34 SEC61G JAG2 IRF1 VSIR LIPH PRELP SLIT3 LMO2 SPON2 NCAM1 SPX HLA-DQA2 CKLF IFI30 ALDH1A1 SLC18A2 YBX3 LGALS12 PPFIBP1 CCDC88A ANXA5 RAB13 CCDC85B CPQ NDRG2 CXADR F2RL3 PMP2 PTHLH MS4A4A CHCHD10 CTNNB1 ELF3 C19orf33 FHL1 GPSM3 NOSTRIN POSTN NDN ARL4C APLNR ACTN1 RPS27 G0S2 PPDPF MAP1B MAL2 DIPK1B TWIST2 CSF3 HES1 SPTBN1 CTSC SAMHD1 PARP14 PTN MYH10 C3 BCAM MISP PHLDA3 ITGA1 ADAMTS12 SARAF CRIM1 CAV2 OLR1 NKX2-3 STK17B CDK1 CRLF2 FXYD6 CST3 SERPINE1 EMP1 ACVRL1 SIRPA FLT4 ITGA11 COL12A1 CNOT6L TRIM31 CLEC4F TMEM98 CXCL8 HLA-DPB1 ZEB1 ALG13 TREM1 HSPG2 SLC31A2 PDGFB DMD CPE RGMA PLA2G7 JAKMIP2 COL14A1 C1QB TEK CCR10 AKR7A3 SLPI PDLIM1 NRXN3 LTBP1 RGS13 POU2F2 NHERF2 SV2B RUNDC3B TMPRSS2 S100A14 CMTM2 STX11 LY86 DSEL MCTP1 IER3 ZSWIM4 DKK3 PDE2A CADM2 MMP14 MXRA8 BMPR2 TIMP3 GRB10 AGPAT2 SLC39A4 PIM2 ACSL1 SLITRK2 ZBP1 IL1B STEAP1 HYAL2 GAS1 PLS1 PRRX1 MAP1A CYBB CFD IFIT1 RIGI ANGPT2 ARHGAP24 LRP1

Column: Table_1.XLSX-1-4-Table_1-4_The_DEGs_for_each_cluster_in_LC
Caption: out. The sample and remaining cell number in each cancer type is listed in **Supplementary Table 1**  Click here for additional data file
Genes (391): DNAH12 RPL39 PTGR1 KIF9 MS4A7 CLXN S100P LUM ERO1A JCHAIN PTTG1IP TTI2 AKR1C2 CYP4B1 PHLDA2 TUBA1A MSLN CTHRC1 COL6A2 CP TMT1A CCND1 CAPS PIGR DYNLRB2 ERRFI1 PLP2 UQCRH MORN5 CCDC80 CDS1 ADIRF TPD52L1 ROPN1L FBP1 HBA1 SERPINF1 RAMP3 RGS12 CST6 CFAP126 CD3D ABCB1 CLDN5 SFTPB ALDH1A1 CIMIP2B HLA-DRA DNAH5 VSIG4 ECRG4 RGS2 FGB GLUL FKBP4 SPARCL1 HPGDS CAVIN1 TYMP FAM216B FCER1G MS4A8 KRTCAP3 TMEM141 NDRG1 EFHC1 S100A8 MFAP4 CIMAP3 PARP1 VIM MS4A1 TALDO1 SERPINH1 RSPH9 KRT8 CPE IGFBP3 DYDC2 WDR54 PGC THY1 LST1 GPX2 SCGB1A1 SERBP1 COL6A3 AEBP1 CCL4 LGALS3 RANBP1 PSAP TPSAB1 TSPAN11 TXN CTSB TUBA1B C1R SLC34A2 MUC1 VPREB3 AGR3 F3 SMIM22 NQO1 HOPX LRRC46 HLA-DQB1 CDA CAPSL HDAC2 FCN3 LGALS1 HLA-DQA1 PHPT1 RHAG DUSP23 MGP LAMB3 KRT7 TNFSF10 ISG15 LYZ CTSS FABP5 OMG GZMB CHST9 SOD3 GRN CFAP95 GNG11 DCN FGG KRT19 TMC5 TUBB2B NKG7 CFAP276 SOCS3 FAM229B SPMIP6 PIP MRPS31 RAMP2 ENG JTB TESC EMP2 GOLM1 C1S ZMYND10 MFGE8 GATA2 CIMAP1B GSTA1 CTSZ DNAAF1 UQCR10 LAMC2 KRT83 FKBP2 CIMIP1 GPX1 C1QC IFT27 CALCRL DNALI1 SPA17 NBL1 FGA CCDC146 VWF FAM174A TEKT1 TAGLN GZMA SYT8 CCT2 GPX3 FKBP11 C1QA CD14 SOX4 HSP90AB1 MMP2 KIT PIM2 A2M CCDC78 NHERF2 CSTB HBA2 CD37 CTSL WDR38 CCDC170 CD2 TPI1 BGN TSPAN19 CFAP90 CFAP144 DERL3 TM4SF1 KLK5 ACTA2 LRRIQ1 SFTA2 ALDH2 HSPD1 CYB5A SFTPA1 HMGA1 MRC1 CATSPERD NAPSA H1-2 CLU CAVIN2 TPM2 SDC4 SCGB3A1 MUC12 C11orf97 HOATZ CDKN2A VWA5A HLA-DRB5 LCN2 NCOR2 SFTPA2 CXCL17 RARRES2 TPPP3 CETN2 MZB1 EMP1 HMGN1 MT1X SLPI RGS13 HBB SAMSN1 SPAG6 PLAC8 KRT84 AZGP1 CCL20 COL6A1 FXYD3 CPA3 CCL18 RHEX SEC11C CTSD COL3A1 FBLN1 HLA-DPA1 CCN2 DEPP1 B4GALT1 FOLR1 CLDN18 CD79A AK1 DSTN ITM2C GDI2 SFTPC GPNMB WFDC2 C17orf75 TCIM KRT17 SPINK1 CTSK SCGB3A2 UBE2C FN1 SPARC GPRC5A CFAP53 CCT3 TMEM190 CIBAR2 IL32 ASPH EPAS1 SERPINA1 LRRC23 NME5 IGFBP2 CA12 MARCO RNASE1 CLEC14A KRT73 CRIP2 VEGFA IGFBP7 AKR1C3 SSR4 NCOA7 PCOLCE FCGRT DYNLT2B S100A9 PECAM1 TUBB PRSS23 MS4A2 PSENEN TIMP3 SPI1 FABP7 AQP3 S100A16 CD93 C1QB HYAL2 CCL5 STMN1 ESAM APP SLC2A1 MORN2 COL5A2 TYROBP CD68 GCHFR C16orf89 EHF PDZK1IP1 APOE DPCD CFAP157 SQSTM1 CAPG TSPAN12 FABP6 PIERCE1 KRT18 SFN CCN1 SFTPD DRC3 CD7 SPINT1 AQP1 COL1A2 HSPB1 RSPH1 LTC4S TPSB2 SPP1 APOD AIF1 PAEP LRP1 SRD5A3 RBP1 HLA-DRB1 PCSK1N COL4A1 CST3 CCDC17 MS4A6A SLC44A4 ACP5 SNTN C1orf162 TFF1 HLA-DMA COL1A1 FOXJ1 KRT81 CDHR3 TNNC2 IFT25 HLA-DPB1 SLC18A2 MDK GBP1 TFPI2 APOC1 SLC39A1 KRT71 LDLRAD1 MYL9 TMEM100

Column: Table_1.XLSX-1-4-Unnamed_7; Table_1.XLSX-1-4-Unnamed_14
Caption: out. The sample and remaining cell number in each cancer type is listed in **Supplementary Table 1**  Click here for additional data file
Genes (462): FABP7 LGALS3 SFN RNASE1 SFTA2 ACP5 FOLR1 SCGB3A1 IGFBP2 MIF HLA-DRB1 PIP PARP1 TSPAN19 CIBAR2 SFTPA1 MARCO TMT1A CTHRC1 ERO1A CLDN3 SCGB1A1 CTSZ COL6A2 ITM2C CAPSL CTSD GZMB PSAP FOXJ1 MSLN SFTPD HLA-DQB1 CFAP276 HLA-DQA1 WDR38 HLA-DRA TFPI C19orf33 CCDC78 GCHFR APOE HSP90AB1 H1-2 ATP5IF1 S100A9 RSPH9 RAMP2 VIM PDLIM1 KRT18 FKBP2 CCT2 CST3 TMEM190 A2M AREG LYZ FKBP4 RGS13 IK SCGB3A2 GRN DNAH12 SERPINH1 CA12 DYNLT2B CDS1 SPP1 JCHAIN EMP2 WDR54 COL6A1 MS4A6A ECRG4 TIMP1 TYROBP FKBP11 TESC MGP CFAP126 VPREB3 TPD52L1 GSTA1 NCOR2 GPNMB UQCR10 TSTD1 ID3 HLA-DPB1 RGS2 MORN2 HPGDS SAMSN1 CATSPERD SLC16A3 TPM2 RAMP3 ASPH SELENOM CPA3 LUM PRDX5 SOD3 MRPS31 C1QB FCN3 MUC1 EGFL7 HOPX CTSB VWA5A PCSK1N HMGN1 C16orf89 NUDC CSTB SERPINF1 SMIM22 OMG RARRES2 C12orf75 NCOA7 SPARCL1 APP FABP5 CCDC146 AIF1 ALDH1A1 CYP4B1 ID1 COL4A1 SPI1 RSPH1 HMGA1 ANGPTL4 HBB ENG TPI1 GNG11 LAMB3 GBP1 TUBB4B CFAP157 SLC18A2 CLEC14A PLAC8 MARCKSL1 CD79A GZMA S100P TACSTD2 HDAC2 CAVIN2 TNNC2 GPX4 SFTPC HOATZ SERPING1 CYB5A GPX3 AQP1 SRD5A3 CPE FCER1G CFAP95 MZB1 IFITM3 DNAAF1 APOD PHLDA2 SLC39A1 NBL1 MORN5 SOX4 IFT57 RPL39 TPM1 RBP1 TPSB2 SOCS3 AKR1C2 CCDC170 CIMAP3 CALD1 FBLN1 CLDN5 SDC4 HYAL2 CDA IFT27 CYSTM1 FAM229B TPPP3 SLPI FGB CCT5 TMEM141 LRRC46 WFDC2 MFGE8 GDI2 KRT7 TMEM100 PIERCE1 HSBP1 AKR1C3 FAM174A FGG DYNLT1 CCL4 DUSP23 CCT3 S100A16 THY1 COL5A2 KIT COL3A1 AGR2 MS4A8 LGALS1 PCOLCE SQSTM1 CDKN2A MMP2 CD59 LST1 CLDN18 MT1X PAEP KRTCAP3 CCND1 RHEX FN1 CIMAP1B MT1E DERL3 CTSS MS4A2 PERP CALCRL DYDC2 CXCL17 FBP1 CRIP2 UQCRH HPGD ERRFI1 DYNLRB2 TIMP3 LRRC23 CD68 TMC5 AZGP1 SNTN EMP1 ESAM TAGLN CP MS4A7 KRT17 F3 RNASET2 TUBA1B PDZK1IP1 SSR4 TXN CCDC80 C1S PLPP2 KIF9 HSPD1 CIMIP1 CCDC17 EFHC1 CD69 UBE2C LTC4S PRSS23 DNALI1 CLU ADIRF NME5 EPAS1 VSIG4 GSTP1 LAMC2 BGN AQP3 TALDO1 DEPP1 FCGRT CD3D SPINT2 DNAJA1 TFF1 SLC44A4 SERBP1 KLK5 NNMT CAPG SRI CD7 ALDH2 CDHR3 NDRG1 CD9 POLR2I CCN1 CD2 METTL26 COL1A1 IGFBP7 TPSAB1 DMKN C11orf97 COXFA4L3 HBA2 SFTPA2 CAV1 ZMYND10 CKB NQO1 CTSL STMN1 COMT IFI6 CCL18 MGST1 JTB VWF LRRIQ1 TEKT1 CFAP144 DSTN IGFBP3 MRC1 ELF3 VEGFA CD55 HERPUD1 LCN2 CLDN4 ISG15 GOLM1 CD24 TXNDC17 C1QC DPCD PIGR B4GALT1 GATA2 HMGB3 CD37 MDK CST6 AGR3 IFI27 DCN SPMIP6 EHF SERPINA1 C1QA KRT19 MYL9 GPX2 SYT8 MFAP4 CHST9 FKBP1A C1R S100A14 FGA CFAP90 ROPN1L TM4SF1 TUBA1A HSPB1 LDLRAD1 DYNLL1 GPX1 CCL20 CD14 ILF2 CLDN7 PSENEN TCIM PTTG1IP SELENOW FAM216B SLC2A1 MS4A1 CCL5 SPINT1 PTGR1 EPCAM TNFSF10 NAPSA SRP9 CD151 TUBB AK1 CTSK CCN2 PIM2 CIMIP2B KRT8 GPRC5A SPARC HLA-DRB5 PHPT1 PGC PLP2 S100A8 UFC1 CFAP53 DNAH5 COL1A2 HLA-DMA MLF1 FABP6 AEBP1 SPAG6 PECAM1 CAVIN1 NKG7 DRC3 PRDX4 COL6A3 XBP1 SPINK1 TUBB2B CAPS CIB1 RGS1 AKAP9 C1orf162 CLXN RANBP1 ACTA2 RAB25 CD93 GSN HMGN3 HLA-DPA1 SPA17 NHERF2 TSPAN1 EZR GLUL LAPTM4A SLC34A2 WSB1 APOC1 HBA1 SEC11C IL32 BCAM CETN2 TYMP FXYD3 SFTPB

Column: Table_1.XLSX-1-5-Table_1-5_The_DEGs_for_each_cluster_in_OV
Caption: out. The sample and remaining cell number in each cancer type is listed in **Supplementary Table 1**  Click here for additional data file
Genes (584): SH3BGRL3 HSPD1 CD2 COL6A2 GTF2I EVI2B VAMP8 NHP2 COX7A1 MZB1 FYB1 LY96 MSI2 PPP1R12A CSRP2 AIF1 SLPI CYTIP CSF1R SPCS3 SMIM22 MZT2A ASS1 RGS10 CTSS CRELD2 MMRN2 IGF2 TGFBR2 RAB11A PDK4 DCN PIM2 EMP1 HERPUD1 PPP2R5C HYAL2 GPR183 TGFB1I1 HIPK2 LGALS9 LMOD1 CTSC UBE2J1 PEG10 AKAP12 HOXA10 EFHD1 HLA-DPB1 SELENOP RARRES2 CPM H4C3 PDGFRB TXNIP C1QTNF1 SLA CLU IL32 UCP2 CD48 SELENOS NR2F2 STMN1 PARP1 TUBB4B DUSP6 TSPAN7 RBP7 PTP4A3 DMKN NEXN ZEB2 CD69 KLF2 CXXC5 ATP5MC3 TSC22D3 NNMT CTSF MT-ND6 POU2AF1 HSPG2 HLA-DMB PRDM1 ESAM CD52 CD3E MS4A4A MTHFD2 SPARCL1 NBL1 RDX NRN1 MIF EPCAM XBP1 SEL1L3 BNIP3 SSR3 CD93 PRAME CD14 NENF KCTD12 C1R S100A1 ADIRF CLDN7 RHAG CD99 TPR SPTBN1 NR4A2 MAL2 SDCBP KRT81 LIFR RPL39L ARHGAP29 PTTG1 GPC3 MAP1B EPAS1 C3 C1QA CSRP1 RAMP2 GLUL CKB SPARC HCLS1 PRDX4 H3-3A CYBA MACROH2A2 SGK1 HLA-DQB1 PSMB5 SERPINA1 COL6A1 GSN HMGA2 YWHAE BCAM TSC22D1 HMGN1 LPP HLA-DRB5 POLR2J3 ITM2C PALMD CLEC12A LSM7 REL HCST PLAC9 IGF2BP2 ZNF428 CNN3 SNRPE MXRA8 MANF SERPINF1 FUS PRXL2A COL18A1 PLN EMCN C1S DIPK2B TCF4 H2AZ1 MZT2B KRT19 GIMAP7 MS4A6A PTMS CD53 SAMHD1 LAMC1 RPL22L1 CALCRL ELK3 TNS1 PTPRB CCL14 DBI FCGR3A MCL1 FKBP11 TNNT1 PRSS23 TXNDC17 CCDC80 TUBB2B HSP90B1 CPE TCEAL4 CALHM6 LCK COL1A1 NR4A1 CKS1B CRABP2 CXCR4 APOE PRCP LYPD1 MSLN COTL1 BMP7 CCND1 CD3D LAPTM5 ATP5PF GPX1 TSPO COL3A1 PCBD1 MDK TCP1 GOLIM4 RGS1 IL6ST SOX17 CDH5 HLA-DQA1 ZBTB16 GSTM3 SERPINH1 CFDP1 SELENOK IGFBP6 MCAM EMX2 LAGE3 MARCKS HMGN2 FOS COL6A3 S100A4 CBX1 CD24 MYL6B SEC11C CXCL16 PPP1R14A NFIB CYBB H2AZ2 S100A11 RNASE6 PDK1 FCGR2A VWF CAVIN2 RERGL AP1S2 CD7 CCL5 TBCA PMP22 GPX3 C1QB FBL DEK FCGRT FCER1G MYLK FGL2 ACAP1 BTG1 EFEMP1 CBX5 IFITM2 RHOB RAC2 DNAJC19 ID1 SAMSN1 MRPL52 CD4 DNAJB9 CTSD NCOR2 SELENOM SYNPO2 ATOX1 IGFBP5 PLPP5 CLDN5 LAPTM4A CD27 GIMAP4 NKG7 RHEX S100A13 BST2 TENT5C SOD3 CTSH SEL1L TIE1 CCL4 CFH HMGA1 FOSB RHOG DYNLT1 BEX3 C1QC CD79A VSIG4 GZMA HDAC2 CKLF ZFP36L2 ITM2A RAMP3 HMGN3 NAMPT FSTL1 TYROBP IFNGR1 NME4 PLVAP EIF2S2 TNFSF13B NUDT4 C1orf162 RANBP1 HSBP1 PCSK1N CLEC14A ATP1B3 JAM2 HSPE1 ATP6V0B MLLT11 SLC16A3 ADGRL4 SRGN AQP1 CD9 ENAH NDUFB9 PTPRC FBLN1 TMEM98 ATP6V1F TACC1 CD34 TIMP2 NFKBIA EGR1 ENC1 HLA-DRB1 PLAAT4 ILF2 GADD45B LYZ SORBS2 SOD2 CLDN3 TCEAL9 COL9A3 HLA-DMA CTSZ GUCY1A1 CD74 ICAM2 EFHC1 TNFRSF12A ABRACL DERL3 SOX4 RAN NME1 BGN SUMO1 PAX2 TM4SF1 GCSH CLDN4 MPC2 PAX8 GLIPR1 GNAS HLA-DPA1 TINAGL1 POLR2H JCHAIN ADAM15 EPHX1 PLLP EFEMP2 AEBP1 PRRC2C CD37 LAPTM4B STOM SEC61G FXYD1 UFC1 BAMBI FKBP1A TTC3 S100A9 NDUFS6 CDC37 MS4A7 PKM MYL9 EIF5A ELF3 LSM2 LUM GTF2H5 SMAP2 CDK4 LITAF CALD1 RNASET2 SNRPG MMP2 RGS2 LDB2 TOMM20 HLA-E RHOC LSM5 ITGB2 CTSB CRIP2 LEMD1 CAPS RBPMS NUCKS1 CLEC7A NREP APOC1 LTB TGFBI EMP3 SF3B5 ARPC1B MTCH1 ITGB1 ARID5B ACTA2 MAFB RNASE1 LYPD6B IGFBP2 VSIR TIMP3 LIPA EGFL7 ODC1 FLNA MEX3A ECRG4 CD68 ARRB2 FCRL5 ID3 CCN1 CD44 COX20 MFAP4 BEX1 LSP1 SBDS MFSD1 TPP1 SSR4 UCHL1 TMEM204 CP PCOLCE RARRES1 TAGLN ARL6IP1 CAV2 PAFAH1B3 CD163 NDRG2 APP MT1E NOTCH3 FHL1 VAMP5 PCBP2 FXYD3 TPD52 PYCARD COL1A2 DSTN LRP1 CPVL CSTA HLA-DRA FRZB MNDA GPSM3 RBP1 OLFML3 GMFG TYMP LCP1 IL2RG LHFPL6 MGST2 CYYR1 PALLD SNCG JSRP1 ACBD6 PDGFRA SNRPF CST7 NDUFB11 SPINT2 LY86 SPI1 ALOX5AP CD59 PPT1 SPRY1 TSTD1 ATP5MK EVL MT1X CRYAB C19orf33 IFI27 MYH9 GRN PLIN2 KRT7 CYRIB SOCS3 MGP CCDC146 CTSW LGALS3BP ISLR KLF4 ASAH1 JPT1 FXYD5 HES1 SERPING1 CAPG ZCRB1 MTUS1 SPATS2 FOLR1 SEMA6A MUC1 ENG RNF130 CNN1 KDM5B ISG20 STK17A NUTF2 WFDC2 ERLEC1 LDHB NDUFB4 PECAM1 MYH11 SRP9 ARPC3 SDF2L1 S1PR1 LST1 PLAUR SPCS2 MT1M CCDC85B ARHGDIB

Column: Table_1.XLSX-1-5-Unnamed_7; Table_1.XLSX-1-5-Unnamed_14
Caption: out. The sample and remaining cell number in each cancer type is listed in **Supplementary Table 1**  Click here for additional data file
Genes (611): A2M MLLT11 CSF1R SOCS3 CDC37 PEG10 TGFBR2 ENG HMGN3 SBDS XBP1 HLA-DMA CD79A FSTL1 LITAF CKB GNG11 DMKN GPR183 CKLF KRT8 MSLN IFITM2 MEX3A CYRIB ECRG4 CALCRL GRN PSMB5 CCDC146 KRT19 TIE1 PCBD1 KLF2 TINAGL1 EFEMP1 LSP1 RNASE1 ELK3 EMX2 CCL4 NENF KLF4 EMP3 MCAM RAMP3 H3-3A RBPMS COL1A1 HLA-DPB1 PRXL2A SPI1 LAPTM4A COL6A2 MFSD1 COL6A1 KCTD12 SMAP2 COL18A1 ISLR LIFR SPCS2 MS4A6A PCBP2 PTPRC CYYR1 CCDC85B BNIP3 COL3A1 CD3D NEXN GLUL PRCP RARRES2 C1QC SUMO1 TPM2 PRSS23 ZCRB1 MS4A7 EFHD1 MXRA8 SELENOS CDK4 SELENOK MDK IL6ST CD2 FCGR2A PRRC2C RGS1 LAPTM4B CBX5 ENC1 UCHL1 HSPE1 OLFML3 GMFG IGFBP5 NRN1 CTSZ SDCBP C12orf57 PARP1 CLU ASS1 PLAC9 MNDA CETN2 DYNLT1 EVL CRABP2 C1QB NR4A1 HLA-DRB1 CTSW CXCL16 FKBP11 LSM5 PDGFRA ARPC1B SERPINA1 VAMP8 MACROH2A2 PLAAT4 GIMAP7 AEBP1 ARL6IP1 SERPINF1 TCEAL4 RHEX SPARCL1 SPINT2 FXYD5 HSPD1 PLVAP JSRP1 MT1X MYL9 CALD1 MZT2A ATOX1 EPAS1 TGFB1I1 NFKBIA CD37 SORBS2 CKS1B CD69 ATP5PF BGN FRZB LMOD1 MT1E ATP6V0B VSIR TTC3 CLEC7A CNN1 YWHAE SF3B5 CSRP2 RPL39L EIF5A AP1S2 RBP1 CLEC14A TSPO FBL MYH9 TCF4 HLA-DPA1 RAN ZNF428 ATP5MK APP HSPG2 CLDN4 ISG20 TPP1 RBP7 SAMSN1 PALMD FCGRT PYCARD STOM MYH11 LUM ERLEC1 CFH TXNIP TMEM98 ADAM15 TENT5C S100A1 DNAJC19 CRELD2 SEC11C LAMC1 CXCR4 UCP2 DCN PERP HLA-E PCOLCE GLIPR1 ACAP1 TSC22D3 ODC1 S100A9 HLA-DRB5 CYTIP MTUS1 HMGN2 MGP PDLIM1 MCL1 CD59 CD24 CCND1 MMRN2 PCSK1N ARPC3 SRP9 NOTCH3 SYNPO2 FUS CP CAVIN3 TPD52 TSPAN7 MAL2 CDH5 NKG7 LHFPL6 HLA-DMB UFC1 UBE2J1 S100A4 MPC2 SPCS3 RNASE6 HSBP1 SEL1L PPP2R5C LY96 PMP22 TMEM176B NR2F2 POLR2H MIF HCST DERL3 MFGE8 SOX4 APOC1 PPT1 ITM2A FHL1 GPX3 TIMP2 HLA-DQA1 CTSC KRT18 MT1M RAMP2 FKBP2 SLPI FGL2 ARHGAP29 CD3E C1orf162 MYLK RGS10 CAVIN1 JCHAIN CRYAB CXXC5 APOE NFIB LST1 COX7A1 AQP1 LY86 IGFBP4 CPM ILF2 TCEAL9 CORO1A NME4 RAC2 ENAH NPDC1 CD93 ID1 CAV1 LDB2 TIMP3 COL1A2 SELENOM SLC16A3 SH3BGRL3 CPE TSC22D1 SEMA6A NDRG2 ZEB2 ZFP36L2 DBI PRDM1 STK17A FYB1 CAV2 TGFBI PDGFRB FKBP5 LAPTM5 EMCN TM4SF1 POU2AF1 MUC1 SSR4 RAB11A NNMT CD53 BCAM SDF2L1 PRDX4 IGFBP6 CYBB ITGB1 LYZ ARID5B CD7 VAMP5 SAMHD1 SELENOW PKM HDAC2 HSP90B1 CD44 CD4 RERGL GPC3 PDK4 BTG1 LGALS3BP PLPP5 SPRY1 C12orf75 ISYNA1 NAMPT TUBB2B ITM2C GUCY1A1 C1QA GADD45B TNFSF13B LPP IFI27 HOXA10 H2AZ1 TAGLN AKAP12 TACC1 ZBTB16 MYL6B PRAME NDUFS6 COTL1 HLA-DQB1 LYPD1 ACBD6 IGF2BP2 RNF130 CRIP2 HES1 EGFL7 SLA SERPINH1 RANBP1 CD151 SNRPF SMIM22 FOSB IGFBP2 LRP1 RPL22L1 CNN3 BST2 CTSB FBLN1 SPTBN1 CLDN7 ESAM BEX1 CAPS TNS1 SPATS2 C1S LCK HMGN1 RHOC PTPRB VSIG4 PLN NUPR1 LGALS9 EPHX1 TNNT1 CST7 CTSH REL SEC61G TBCA CD74 PPP1R12A GCSH CTSS ACTA2 SGK1 CBX1 SNRPE JPT1 PPP1R14A HLA-DRA GOLIM4 NBL1 HMGA1 CD14 MTHFD2 SERPING1 MZT2B DUSP6 LSM2 BMP7 ARRB2 FCRL5 MRPL52 TCP1 LTB DNAJB9 EIF2S2 ID3 PTTG1 VWF CAVIN2 ARPC1A DEK NUDT4 LCP1 RDX LIPA H2AZ2 CD34 PAFAH1B3 CD48 PAX2 PAX8 C19orf33 MANF PLAUR RNASET2 EPCAM CYBA CAPG TXNDC17 SNCG CD52 TNFRSF12A PALLD BEX3 TYMP FCGR3A NDUFB11 DSTN LYPD6B MFAP4 MSI2 SSR3 DIPK2B CCN1 FCER1G PTP4A3 GIMAP4 CD9 PSMB9 ELF3 SRGN RHOB CTSF ICAM2 SPARC CPVL BAMBI MARCKS FOLR1 NUCKS1 MTCH1 LAGE3 EFEMP2 ARL4A SNRPG KDM5B AIF1 CFDP1 ATP1B3 RARRES1 STMN1 TOMM20 SH3BGRL SPCS1 CSTA POLR2J3 MGST2 SELENOP NME1 TYROBP CD163 IL32 C1QTNF1 H4C3 COL9A3 GSTM3 WFDC2 FLNA MZB1 LSM7 IL2RG ALOX5AP ATP5MC3 HIPK2 GPSM3 DUSP23 ITGB2 EVI2B CCL5 TUBB4B PECAM1 GZMA EFHC1 FXYD1 NDUFB4 SOD2 MAP1B ARHGDIB CALHM6 EGR1 SOD3 CD99 MS4A4A COX20 PTMS C1R S100A13 PDK1 S1PR1 NHP2 IFNGR1 NDUFB9 COL6A3 TMEM204 GNAS NUTF2 HMGA2 TPR KRT7 PIM2 CD68 PLIN2 GPX1 RGS2 TPM1 MMP2 IGF2 RHOG SOX17 C3 MAFB LDHB NCOR2 CTSD CCDC80 SEL1L3 FOS EMP1 LEMD1 ATP6V1F ADIRF HCLS1 FKBP1A GSN NR4A2 ABRACL GTF2I CLDN3 CSRP1 MT-ND6 GTF2H5 JAM2 TSTD1 FXYD3 ASAH1 OCIAD2 CLDN5 HYAL2 CD27 ADGRL4 HERPUD1 NREP IGFBP7

Column: Table_1.XLSX-1-6-Table_1-6_The_DEGs_for_each_cluster_in_PDAC
Caption: out. The sample and remaining cell number in each cancer type is listed in **Supplementary Table 1**  Click here for additional data file
Genes (330): CTRC SERPINF1 TSPAN8 TACSTD2 FCGR3A LIFR GPRC5A EFEMP1 PLVAP CD3E EPAS1 CAVIN2 CALD1 CYSTM1 CD3D RAC2 PIM2 LAPTM5 GRN MS4A6A FAM107A S100A14 S1PR1 PTPRN TNFRSF17 NKX2-2 CD2 TMEM88 CELA3B PTPRCAP RBP1 COL3A1 PRDX4 GIMAP4 ADGRL4 TFF2 COL1A2 PTGDS AQP11 EPCAM MMP7 ALB PLPP3 GP2 GPX2 SMIM22 CCDC80 FXYD3 HSP90B1 MMP2 RGS2 HLA-E RGS1 NQO1 PTP4A3 AMY2B FN1 PLPP1 MXRA8 MMP11 GPR183 KLK1 TFF3 VPREB3 CD93 REG1A SCG3 IGFBP4 LGALS1 EGFL7 SLC3A1 COL10A1 SPCS2 PPP1R14A AMBP GMNN MUC1 TGFBR2 CITED4 ADIRF AGR2 C1orf162 COL6A2 IFITM1 DLK1 RGS10 HLA-DQB1 CTHRC1 HLA-DPB1 TREM2 ELF3 ITGB2 SLPI TMC5 CD14 TYROBP COL15A1 NHERF2 DCN CD36 SPARCL1 CTRL SERPINA1 SERPINE1 SFRP2 APOLD1 CLEC14A GIMAP7 ATP1A1 BTG2 NOTCH3 S100A4 C3 LST1 CD7 PLAC9 HIGD1B CCL5 THY1 TTR CD320 FCER1G S100P CUZD1 CPB1 SPRY1 EMP1 PNLIPRP1 PDIA2 S100A9 FABP5 PRELP RAMP2 PEBP1 RNASE6 AEBP1 KLRB1 HTRA1 TCF4 JSRP1 WFDC2 MT1F LGALS4 SPI1 JAM2 CD79A LYZ PLA2G1B LEFTY1 COL6A3 NPC2 CCND1 VWF ACTA2 REG3G ASPN CELA3A CTSB ERO1B PALLD MNDA KRT8 AMY2A TAGLN G6PC2 SERPINA5 HLA-DMA GNG11 SPINK1 IGLL5 AIF1 ECSCR SCGN DERL3 SCG5 FABP4 MFAP4 CXCL14 SORBS2 CLDN10 KRT7 SHISAL2B PIGR SDF2L1 CLDN5 CTSS S100A8 COXFA4L2 LTB BGN MZB1 COL5A1 CTSE CD68 SPINT2 CALCRL SOD3 CHGB SOCS3 COL8A1 APOC1 RDX FRZB EMCN PRSS3 CTSK JCHAIN PCOLCE VCAN CPA2 SLCO2A1 RBP4 CEACAM6 UGT2A3 C19orf33 COTL1 RBP7 IL7R A2M RAMP3 IGFBP5 ANXA4 COXFA4L3 HLA-DMB THBS2 MS4A7 CLU NPDC1 IAPP CAV1 PNLIP RGCC COL5A2 TYMP TSPAN1 SFRP5 SPON2 MYH11 SPCS3 REG1B POSTN COL12A1 C1R LUM PODXL COL6A1 CLDN18 CLPS CRIP2 HCST NEUROD1 CHGA GAD2 HYAL2 CTRB2 ESAM ISLR CELA2A TIMP3 MAL2 C1S MGP FSTL1 SSR3 ID1 KRT19 OCIAD2 C1QB MYLK SLC30A8 GPX3 CSRP2 PRSS1 RNASE1 CDH5 CFTR SCTR SMIM14 SLC4A4 IGFBP3 SYCN COX4I2 LGALS2 CD79B NNMT HLA-DRA FXYD2 CTSD LGALS3 CCN1 SFRP4 CPA1 BEX1 HLA-DQA1 THBS1 HERPUD1 KRT18 SH3YL1 RARRES2 FKBP1A COL1A1 GSN CLDN4 DEFB1 TCIM APOD RGS5 ENG C7 INHBA LCN2 C1QC ALOX5AP CEL NBL1 PDZK1IP1 CTRB1 CELA2B HSPG2 C1QA TFF1 HLA-DPA1 FBLN1 MS4A1 LSR ABCC8 GJA4 PCSK1N APOE TSC22D1
